Paper: PMC10297132
Gene lists read by software from the paper's tables and supplementary files (Rummagene). Names were converted to human gene symbols, whatever the organism studied; row order is not kept.

Column: entropy-25-00848.pdf-4-F_x
Genes (10): F5 F9 F7 F11 F12 F8 F10 F2 ATP5PF F3
